Paper: PMC11395940
Gene lists read by software from the paper's tables and supplementary files (Rummagene). Names were converted to human gene symbols, whatever the organism studied; row order is not kept.

Column: ijms-25-09685.nxml-Table_1-Gene
Genes (15): NOTCH3, SNAI2, CA4, TNFRSF17, PDCD1LG2, CD63, FCER1G, CCR4, SRGN, RORC, CCL20, JCHAIN, HLA-DQA1, CD79A, STAT4
